Paper: PMC12038238
Source: Rummagene, which extracts columns of genes from supplementary tables. Genes are given as human symbols even where the study used another organism, and not in the table's order.

Column: kyaf004_suppl_supplementary_materials.pdf-11-Antibody
Genes (9): CD19, CD34, NCAM1, KLRD1, KIT, IL7R, PTPRC, CD4, CD14

Column: kyaf004_suppl_supplementary_materials.pdf-12-HLA-DR_DQ_DP
Genes (7): MME, HLA-G, CXCR2, CXCR1, GATA3, IL22, AHR
